Gene lists read by software from the paper's tables and supplementary files (Rummagene). Names were converted to human gene symbols, whatever the organism studied; row order is not kept.

Genes (7): BCO1, LIPC, SCARB1, ABCG5, FABP2, LPL, CD36
Column: v1.xml-Table_2-Gene

Paper: PMC4887136
